Paper: PMC3629138 (part 3 of 8)
Source: Rummagene, which extracts columns of genes from supplementary tables. Genes are given as human symbols even where the study used another organism, and not in the table's order.

Column: pone.0061975.s004.xls-DEG_T2-Symbol
Caption: transcripts downregulated. At T3 we observed a balance with 49% of downregulation (Table 1, **Table S3**)  Differentially Expressed Genes. (XLS)  Click here for additional data file
Genes (2194): AAAS, AARS1, ABCA6, ABCB4, ABCC2, ABCC3, ABCC4, ABCC5, ABCD3, ABHD10, ABHD11, ABHD15, ABHD17C, ABHD2, ABHD6, ABHD8, ABI2, ABL1, ABLIM1, ABRAXAS1, ABTB2, ACAA2, ACACB, ACAD8, ACADSB, ACAP2, ACER3, ACO1, ACOD1, ACOT7, ACOX3, ACP5, ACP6, ACSF2, ACSL1, ACSS2, ACTL6A, ACTR3B, ACVR1, ADA, ADAM10, ADAM15, ADAMDEC1, ADAMTS4, ADAT1, ADCK1, ADCK2, ADCY7, ADD3, ADGRB1, ADGRE1, ADHFE1, ADISSP, ADK, ADM, ADO, ADORA2A, ADORA3, ADPRH, ADRA1B, AFDN, AFF3, AFG1L, AGAP4, AGBL5, AGGF1, AGMO, AGO1, AGPAT1, AGPAT2, AGTPBP1, AHR, AIFM1, AIG1, AIM2, AK4, AKAP1, AKAP11, AKAP5, AKR7A2, AKT1S1, AKTIP, ALDH3A2, ALDH3B1, ALDH5A1, ALDH9A1, ALG1, ALG2, ALG3, ALG8, ALMS1, ALOX15, AMIGO2, AMPD3, ANAPC13, ANGPTL4, ANKH, ANKLE2, ANKRA2, ANKRD13C, ANKRD22, ANKRD36B, ANKRD42, ANKRD44, ANKRD45, ANLN, ANO10, ANP32A, ANP32B, ANXA3, AP1B1, AP1G2, AP1S1, AP2A2, AP2S1, AP4E1, APAF1, APBA1, APBB1IP, APMAP, APOA4, APOBEC3A, APOL1, APOL3, APOL6, APOOL, APPL2, AQP9, ARB2A, AREG, ARHGAP10, ARHGAP11A, ARHGAP17, ARHGAP18, ARHGAP19, ARHGAP21, ARHGAP26, ARHGAP35, ARHGEF1, ARHGEF12, ARHGEF3, ARHGEF40, ARHGEF6, ARHGEF9, ARID4A, ARL2, ARL3, ARL5A, ARMCX6, ARNT2, ARRDC1, ARRDC4, ARRDC5, ARV1, ASAH1, ASB13, ASH2L, ATAD2, ATE1, ATF6B, ATG4C, ATG9A, ATIC, ATM, ATOSA, ATP10B, ATP2A3, ATP5F1A, ATP5PO, ATP6V0A1, ATP8B4, ATPAF2, ATPSCKMT, ATRAID, ATXN1, AUH, AURKA, B3GALNT2, B3GLCT, B4GALT5, BAALC, BAIAP2, BANF1, BASP1, BATF, BBS2, BCAR3, BCKDHB, BCKDK, BCL2A1, BCL2L14, BCL3, BCL7A, BCL9, BCS1L, BDKRB2, BEX4, BHLHE22, BHLHE41, BICD2, BIN2, BIRC2, BIRC3, BKGD, BLNK, BLOC1S6, BLTP2, BLVRB, BMI1, BMP2K, BMP6, BNIP3, BORCS5, BPNT1, BPNT2, BRCC3, BRF1, BRI3BP, BRK1, BRPF1, BTBD3, BTK, C11orf21, C17orf58, C1QL2, C1QTNF1, C1S, C1orf162, C1orf21, C2CD2, C2CD5, C2orf66, C4B, C4orf50, C6orf136, C9orf78, CA12, CA5B, CAAP1, CABLES1, CACNA1D, CACUL1, CACYBP, CAD, CALCOCO1, CALHM2, CALM2, CALML4, CALU, CAMK1, CAMK1G, CAMK2D, CAMK2G, CAMKK1, CAMKMT, CAPRIN2, CARD9, CASD1, CASP2, CASP5, CASP6, CASP7, CASS4, CASZ1, CAT, CBFB, CBL, CBR1, CBX1, CBX3, CBX5, CCDC18, CCDC25, CCDC28A, CCDC6, CCDC69, CCDC91, CCDC92, CCL1, CCL15, CCL19, CCL2, CCL20, CCL26, CCL3, CCL3L1, CCL3L3, CCL4, CCL4L1, CCL4L2, CCL5, CCNA1, CCNB1IP1, CCNB2, CCNE1, CCNG1, CCNH, CCNY, CCR1, CCR7, CCSAP, CCSER1, CD180, CD1A, CD1C, CD1E, CD200R1, CD209, CD226, CD300E, CD33, CD38, CD4, CD48, CD70, CD80, CDC40, CDC42BPA, CDC42BPB, CDC45, CDCA4, CDCA7L, CDCP1, CDH2, CDIP1, CDIPT, CDK10, CDK19, CDK5, CDKL5, CDKN2A, CEBPA, CEMIP, CENPM, CENPN, CENPO, CEP192, CEP41, CEP44, CEP57, CEP78, CEP85, CERK, CERS2, CFAP119, CFAP161, CFAP20, CFAP298, CFAP418, CFAP70, CFB, CGNL1, CH25H, CHCHD4, CHD1L, CHI3L1, CHID1, CHKA, CHN2, CHST14, CHST7, CIAO2A, CIBAR1, CIITA, CIPC, CKAP2, CKAP5, CKLF, CKS1B, CLCF1, CLCN5, CLDN16, CLDN17, CLDN4, CLEC10A, CLEC2B, CLEC2D, CLEC4A, CLEC4E, CLEC7A, CLEC9A, CLIP4, CLN6, CLN8, CLSTN1, CLTB, CMAS, CMIP, CMPK2, CMTM3, CMTM7, CNKSR3, CNNM3, CNNM4, CNOT7, CNPY3, CNTN4, COBLL1, COG2, COG4, COG5, COG8, COLGALT1, COMMD10, COMMD2, COMMD8, COPG2, COPS6, CORO1A, CORO1C, CORO2A, COTL1, COX11, COX15, COX5B, CPNE3, CPOX, CPPED1, CPSF1, CPXM1, CRABP2, CRAT, CRISPLD2, CROT, CRTAP, CRYL1, CRYZ, CRYZL1, CSAG2, CSAG3, CSF1R, CSF2, CSF3, CSGALNACT2, CSNK1E, CSNK2B, CSRP2, CSTPP1, CTDSPL, CTHRC1, CTNNAL1, CTNS, CTPS1, CTPS2, CTSC, CTSO, CTTNBP2, CUL4A, CUTC, CXCL1, CXCL10, CXCL11, CXCL2, CXCL3, CXCL8, CXCL9, CXCR1, CXCR5, CYB561D1, CYB5R1, CYB5R2, CYP27B1, CYP2R1, CYP4V2, CYP7B1, CYREN, CYRIA, CYSLTR1, CZIB, DAB2, DACT1, DAGLB, DALRD3, DAPP1, DBF4, DBT, DCAF12, DCAF16, DCBLD2, DCLRE1C, DCPH1, DCTN1, DCTPP1, DCUN1D4, DDIAS, DDIT4, DDX60, DDX60L, DEF8, DEFB1, DEFB130A, DEGS1, DENND10, DENND11, DENND1C, DENND4B, DENND4C, DENND5A, DEPTOR, DGKZ, DGLUCY, DHCR24, DHCR7, DHFR, DHRS9, DHX40, DHX58, DIAPH1, DIP2C, DIS3L, DLAT, DLG1, DLGAP4, DLL4, DMAC2, DNAH11, DNAI3, DNAJC11, DNAJC6, DNMT1, DOCK1, DOCK10, DOCK11, DOCK2, DOCK3, DOCK7, DOCK8, DOK1, DOK2, DOP1B, DPH6, DPY19L1, DPY19L3, DPY30, DPYS, DRAM1, DRAM2, DSN1, DTD1, DTL, DUOX1, DUSP10, DUSP18, DUSP23, DUSP5, DUSP7, DUT, DYNC2LI1, DYNLL1, DYNLL2, DZIP3, EBAG9, EBI3, EBP, ECE1, ECH1, ECI2, EDN1, EEF1AKMT3, EEF2KMT, EEIG2, EFCAB11, EFCAB14, EGR2, EHD1, EHF, EHMT2, EIF2AK1, EIF2AK4, EIF2D, EIF2S3, EIF3K, EIF4EBP1, EIF4EBP2, EIF4G3, ELMO1, ELMOD2, ELOVL7, ELP1, ELP4, EMB, ENG, ENTPD1, ENTPD6, ENTREP1, EOGT, EPAS1, EPB41L2, EPHB6, EPN2, EPOP, EPRS1, ERCC2, ERCC5, ERCC6, ERCC6L2, ERCC8, EREG, ERG28, ERI1, ERMP1, ESYT1, ETFRF1, ETS2, ETV3L, ETV7, EVI2A, EVI2B, EVI5, EVI5L, EVL, EXOC6, EXOSC2, EXOSC5, EXT1, EZH2, F13A1, F8, FAABTP, FAAP100, FADS1, FADS2, FAF1, FAH, FAHD2A, FAM110A, FAM111B, FAM131A, FAM186B, FAM199X, FAM20A, FAM219B, FAM78A, FAM8A1, FANCA, FANCC, FANCM, FAR1, FAR2, FBN2, FBP1, FBXL17, FBXL20, FBXO21, FBXO25, FBXO31, FBXO9, FBXW2, FBXW8, FCAMR, FCGR3A, FCHO1, FDFT1, FECH, FES, FEZ2, FFAR2, FFAR3, FFAR4, FGD4, FGD5, FGL2, FHL3, FIG4, FJX1, FKBP4, FKBP7, FKBP9, FLI1, FLNB, FN3KRP, FNDC3A, FNDC4, FOCAD, FOXN3, FOXQ1, FOXRED1, FOXRED2, FPR2, FPR3, FRAT2, FRG2B, FRMD3, FRMD4A, FRMD4B, FSCN1, FSD1L, FST, FTO, FXN, FXYD6, FYB1, FYN, FZD2, FZD3, G0S2, GABPB2, GADD45A, GALNT11, GALNT18, GALNT7, GAN, GANC, GAS2L1, GAS2L3, GASK1B, GATB, GBP1, GBP2, GBP4, GBP5, GBP6, GBP7, GCH1, GCKR, GCLC, GCNT1, GCNT4, GCOM1, GDE1, GDNF, GDPD5, GET1, GFOD1, GFPT2, GFRA2, GFUS, GGA2, GGTA1, GIT1, GJA4, GJB2, GLCE, GLG1, GLI3, GLRX2, GLRX5, GLUL, GMCL1, GMCL2, GMPR2, GMPS, GNAI2, GNAQ, GNG11, GNPDA1, GOLM2, GORASP1, GOT1, GOT2, GP1BA, GPAA1, GPBP1, GPC3, GPC5, GPD1L, GPHN, GPHRB, GPR146, GPR153, GPR155, GPR157, GPR158, GPR160, GPR31, GPR34, GPR42, GPR84, GPRIN3, GPX3, GRAMD1A, GRAMD4, GRB10, GREB1L, GREM1, GRHPR, GRINA, GRK6, GSE1, GSN, GSTK1, GTF2A2, GTF2I, GTF3C2, GTF3C5, GTPBP1, GTPBP10, GTPBP8, GUCY1A1, GUCY1B1, GZF1, GZMB, H1-4, H2AC21, H2AC7, H3C1, H3C11, H4C13, HACD2, HACD3, HACD4, HADH, HAPLN3, HAS1, HAS2, HAVCR2, HCCS, HCLS1, HDAC3, HDAC5, HDDC3, HEBP2, HENMT1, HERC1, HERC5, HERC6, HES4, HES6, HESX1, HGH1, HGSNAT, HHEX, HIPK2, HIVEP1, HIVEP2, HK2, HLA-DMB, HLA-DOB, HLTF, HMBS, HMGCR, HMGN2, HMOX2, HMSD, HNRNPUL1, HOMER2, HOOK3, HPSE, HRH1, HRH2, HRH4, HS3ST3B1, HSD17B11, HSD17B4, HSF2, HSPA8, HSPB1, HSPBAP1, HSPD1, HSPH1, HTT, HVCN1, HYAL2, HYCC1, IARS2, ICAM1, ICMT, ICOS, IDH1, IDH2, IDO1, IDO2, IFFO1, IFI27, IFI35, IFI44, IFI44L, IFIH1, IFIT1, IFIT2, IFIT3, IFIT5, IFITM1, IFITM3, IFNG, IFNGR1, IFNL1, IFNL2, IFT20, IFT27, IFT46, IFT52, IFTAP, IGFBP4, IGFBP6, IGSF1, IGSF6, IL10, IL12A, IL12B, IL13, IL13RA1, IL15, IL15RA, IL16, IL19, IL1A, IL1B, IL20, IL22, IL23A, IL27, IL27RA, IL2RA, IL36G, IL36RN, IL4I1, IL6, IL7R, IMPACT, INHBA, INIP, INO80E, INPP5B, INPP5D, INPPL1, INTS10, INTS4, INTS8, INTS9, IPO8, IRAG2, IRAK2, IRF1, IRF2BP2, IRF5, IRF7, IRF8, ISG15, ISG20, ISOC2, ITFG1, ITGA11, ITGA4, ITGA9, ITGAM, ITGB3BP, ITGB8, ITPK1, ITPKB, ITPRID2, ITPRIPL1, ITSN1, IVD, JAML, KAT2B, KATNAL1, KATNB1, KCNA3, KCNAB2, KCNJ2, KCNK6, KCTD7, KDM3B, KIAA0232, KIAA0513, KIAA0930, KIAA1143, KIAA1586, KIDINS220, KIF13A, KIF16B, KIF20A, KIF20B, KL, KLF5, KLHDC2, KLHDC3, KLHL18, KLHL24, KLHL3, KLHL36, KLHL42, KLHL7, KLHL8, KLRD1, KMT5A, KNOP1, KNTC1, KYNU, L3MBTL4, LACTB2, LAD1, LAMA3, LAMB3, LAMC2, LAMP3, LAMTOR1, LARS1, LBR, LDB1, LDLRAD3, LDLRAD4, LDLRAP1, LEPR, LEPROTL1, LETM1, LHFPL3, LHFPL6, LIF, LILRA5, LILRB1, LILRB2, LIMD2, LIMK1, LIMK2, LIMS3, LIX1L, LMBRD1, LMNB1, LNPEP, LNPK, LPCAT2, LPCAT3, LPCAT4, LPIN1, LRFN5, LRP12, LRRC27, LRRC8B, LRRIQ1, LRRK2, LSM2, LSM4, LSS, LTA, LTA4H, LTB4R, LTV1, LUM, LYRM2, LYSMD2, MACC1, MACROH2A1, MACROH2A2, MAD2L1, MAGED2, MALT1, MAMLD1, MAN1A2, MAN1B1, MAN1C1, MAN2A2, MANBA, MANEA, MAP1A, MAP1S, MAP2K5, MAP2K6, MAP3K13, MAP3K2, MAP3K3, MAP4K1, MAP4K2, MAP4K4, MAPK14, MAPK9, MAPKAP1, MAPKAPK3, MARVELD1, MAS1, MAZ, MB21D2, MBNL2, MBNL3, MBTD1, MCM6, MCM7, MCOLN2, MCTP2, MEF2C, MEFV, MEN1, MERTK, MET, METAP1, METTL15, METTL5, MEX3B, MFF, MFHAS1, MFNG, MFSD1, MFSD2A, MFSD6, MGAM, MGAT4A, MGAT4B, MGAT5, MGME1, MGST2, MICAL2, MICALL1, MID1IP1, MID2, MIF4GD, MINPP1, MIOS, MIPEP, MIS18BP1, MKKS, MLEC, MMD, MMP1, MMP10, MMP3, MMP7, MMS22L, MOCS2, MOGS, MOSPD1, MOSPD2, MOV10, MPC1, MPPE1, MPRIP, MRC1, MRGPRX3, MRM2, MRPL1, MRPL3, MRPL34, MRPL35, MRPL4, MRPL57, MRPS21, MRPS25, MRTFB, MS4A4A, MS4A4E, MS4A6A, MSH3, MSI2, MSRB2, MT1A, MTA1, MTARC1, MTFMT, MTFR2, MTHFD1, MTHFD1L, MTMR1, MTMR10, MTMR12, MTMR2, MTRF1, MUCL1, MX1, MX2, MYCBP, MYCL, MYLIP, MYO10, MYO1A, MYO1F, MYO1G, MYORG, MZT2B, N4BP2, N4BP2L1, NAA10, NAA16, NAA40, NAAA, NADK2, NAE1, NAGA, NAGPA, NAIP, NAMPT, NAPEPLD, NARS1, NARS2, NAV1, NBR1, NCAPD2, NCEH1, NCK2, NCKAP1L, NDC1, NDP, NDRG2, NDRG3, NDUFA5, NDUFA6, NDUFA8, NDUFAF6, NDUFB10, NDUFB5, NDUFS3, NDUFV1, NECTIN2, NEDD4L, NEK1, NEK9, NEURL3, NF2, NFATC3, NFKB1, NFKB2, NFKBIA, NFKBIZ, NFS1, NFXL1, NFYB, NHLRC1, NHLRC3, NHSL1, NIN, NINJ1, NIPA1, NIPAL2, NISCH, NKIRAS1, NLK, NLRC4, NLRC5, NLRP2, NMD3, NMNAT3, NNT, NOCT, NOD2, NOMO2, NOP53, NPAT, NPIPB3, NPR1, NPRL2, NR4A3, NRG2, NRG4, NRP2, NRSN2, NSD1, NSDHL, NSL1, NSMCE2, NT5C3A, NT5DC1, NT5DC2, NT5E, NTMT1, NUAK1, NUAK2, NUDT21, NUDT22, NUDT3, NUDT4, NUDT6, NUP155, NUP37, NXN, NXPE3, NXPH1, OAS1, OAS2, OAS3, OASL, OAT, OCIAD1, ODC1, ONECUT2, OPN3, OPTN, OR10H5, OR2A12, OR52E4, OR56A5, OR5A2, OR6B3, OR7G3, ORC2, ORC4, ORC6, OSBPL11, OSBPL1A, OSGEP, OSR2, OTULINL, OVOL2, OXA1L, OXGR1, OXR1, P2RX4, P2RX7, P2RY11, P2RY14, P4HTM, PABIR1, PABIR2, PABPC4, PACS2, PAGR1, PAK1, PALD1, PALLD, PALM2AKAP2, PANK3, PANX1, PAPSS1, PAQR3, PARD3, PARN, PARP1, PARP14, PARP16, PARP8, PARVG, PBX3, PBX4, PCBD1, PCCB, PCDH9, PCDHB8, PCID2, PCMTD2, PCNX1, PCYOX1, PCYOX1L, PDCD4, PDE4B, PDE4DIP, PDGFA, PDGFC, PDGFRL, PDHB, PDK2, PDLIM2, PDPN, PDSS2, PDXK, PDZD11, PDZD8, PELI1, PER3, PERP, PFKFB2, PFKFB3, PGM2, PGP, PGRMC2, PHACTR1, PHB1, PHETA1, PHF19, PHF3, PHF6, PHKB, PHKG2, PHLDB1, PHOSPHO1, PHTF2, PI3, PI4K2B, PI4KA, PIAS2, PIAS3, PICK1, PIGN, PIGS, PIGU, PIGX, PIGZ, PIK3AP1, PIK3C2A, PIK3CB, PIK3CD, PIK3CG, PIK3R1, PIK3R4, PIK3R6, PIM1, PIM2, PINK1, PIP4K2A, PIP4K2C, PIP4P2, PKIB, PKIG, PLA1A, PLA2G15, PLAGL2, PLAT, PLAU, PLAUR, PLBD1, PLCB2, PLOD1, PLPBP, PLS3, PLSCR1, PLXDC2, PLXNC1, PLXND1, PMAIP1, PML, PMS1, PMS2, PNKD, PNPLA3, PNPLA6, PNPO, PNRC1, POFUT3, POGK, POLA1, POLA2, POLD1, POLE, POLE4, POLR1E, POLR2H, POLR3B, POPDC2, PPA1, PPARG, PPARGC1B, PPFIBP1, PPIH, PPIL2, PPIL3, PPIP5K1, PPIP5K2, PPM1F, PPM1K, PPM1L, PPM1M, PPP1CA, PPP1R26, PPP1R7, PPP2R5A, PPP2R5C, PPP2R5D, PPP3CC, PPP3R1, PPP5C, PRAME, PRCP, PREPL, PRICKLE3, PRKACA, PRKACB, PRKCA, PRKCB, PRKD3, PRKDC, PRKRA, PRMT9, PRODH, PROSER3, PRPF19, PRPS1, PRPS2, PRPSAP1, PRPSAP2, PRR11, PRXL2A, PRXL2B, PSD3, PSIP1, PSMG3, PTAFR, PTDSS1, PTER, PTGER3, PTGER4, PTGES2, PTGFRN, PTGIR, PTGS1, PTGS2, PTK2B, PTPA, PTPN18, PTPN4, PTPN9, PTPRE, PTPRO, PTRHD1, PTTG2, PTX3, PUS7L, PXK, PXMP4, PXN, PYCARD, PYGB, PYGL, QDPR, QPRT, QSER1, R3HDM1, RAB12, RAB15, RAB28, RAB29, RAB34, RAB3D, RAB3IP, RAB40C, RAB42, RAB4A, RABL2A, RABL6, RAD50, RALGAPA1, RANBP2, RANBP3L, RANBP6, RANGRF, RAP1A, RAP1GAP, RAP2C, RAPGEF2, RAPGEF5, RAPH1, RARA, RASA1, RASGRP1, RASL11A, RASSF1, RASSF7, RBBP7, RBL1, RBL2, RBMS2, RBPJ, RCBTB1, RCBTB2, RCHY1, RCN1, RCN2, RDX, RECQL, REEP4, REEP5, REL, RELL2, REPS2, RETREG1, RETREG2, RFC2, RFC3, RFC4, RFT1, RFX8, RGS1, RGS14, RGS16, RGS18, RGS19, RHBDF2, RHCG, RHOBTB2, RHOT1, RHOU, RIGI, RIMS2, RIN3, RIOK1, RIPK2, RIPOR1, RLIM, RMDN2, RMI2, RMND1, RNASE6, RND1, RNF125, RNF130, RNF141, RNF166, RNF213, RNF26, RNF5, RNPEP, RNPEPL1, ROGDI, RP9, RPA1, RPL29, RPL9, RPLP0, RPP25, RPP30, RPRD2, RPS6KA1, RRAGD, RRM1, RRP1B, RRS1, RSAD1, RSAD2, RSRC1, RUFY4, RUMY4, RUVBL1, RXRA, RYK, S100A12, S100A8, S100A9, S100B, S1PR2, SACS, SAE1, SAMD1, SAMHD1, SANBR, SAR1A, SASH3, SAT1, SBNO2, SC5D, SCAI, SCAMP1, SCAMP2, SCD, SCG3, SCGB3A2, SCIMP, SCN3A, SCN9A, SCRN1, SDC4, SEPHS1, SERP1, SERPINA1, SERPINA9, SERPINB1, SERPINB2, SERPINB7, SERPINB9, SERPINE2, SERPINI1, SETBP1, SETD7, SFXN1, SFXN3, SFXN4, SFXN5, SGPP2, SH3BP1, SHCBP1, SHISA5, SHPK, SHTN1, SIAH2, SIGLEC14, SIGLEC7, SIK3, SIMC1, SINHCAF, SIPA1, SIRAL1, SIRPB2, SKA2, SKI, SKIC3, SKP2, SLAMF1, SLAMF7, SLAMF8, SLC12A4, SLC12A6, SLC16A10, SLC16A13, SLC16A6, SLC17A5, SLC17A9, SLC18A2, SLC19A1, SLC19A2, SLC1A2, SLC1A3, SLC1A5, SLC20A1, SLC22A1, SLC23A2, SLC25A1, SLC25A11, SLC25A16, SLC25A28, SLC25A29, SLC25A30, SLC25A37, SLC25A40, SLC25A43, SLC25A5, SLC26A4, SLC26A6, SLC26A9, SLC27A1, SLC27A3, SLC29A1, SLC29A3, SLC2A1, SLC2A6, SLC2A8, SLC2A9, SLC30A4, SLC30A4-AS1, SLC35B4, SLC35C1, SLC35D1, SLC35D4, SLC36A1, SLC37A2, SLC37A4, SLC38A5, SLC38A6, SLC38A9, SLC39A10, SLC39A3, SLC39A6, SLC39A8, SLC46A1, SLC46A3, SLC47A1, SLC49A4, SLC4A7, SLC66A3, SLC6A12, SLC7A2, SLC7A5, SLC7A6, SLC7A8, SLC9A6, SLCO2B1, SLCO3A1, SLCO4A1, SLCO5A1, SLF2, SLFN11, SLPI, SMAD1, SMAD5, SMARCA2, SMARCAD1, SMARCC1, SMARCC2, SMARCD2, SMC2, SMG6, SMIM11, SMIM14, SMIM15, SMIM3, SMIM8, SMN1, SMNDC1, SMPD2, SMYD2, SNAI1, SNAP23, SNAP29, SNAPC2, SNN, SNRNP25, SNU13, SNX10, SNX13, SNX2, SNX24, SNX29, SNX30, SNX5, SNX8, SOAT1, SOCS2, SOCS3, SOCS5, SOD2, SOX13, SOX5, SP110, SP140, SPAG5, SPAG9, SPAST, SPATA13, SPATA20, SPATS2, SPECC1, SPHK1, SPICE1, SPIDR, SPIN4, SPINK1, SPINT1, SPIRE1, SPN, SPOPL, SPR, SPRED1, SPRED2, SPRY2, SPRYD7, SPSB1, SPSB4, SPTAN1, SRBD1, SRC, SREBF1, SRPK2, SRR, SRSF8, SSBP4, SSH2, SSR3, SSRP1, SSTR2, SSUH2, ST13, ST14, ST3GAL5, ST6GAL1, ST6GAL2, ST6GALNAC4, ST8SIA6, STAC, STAC3, STAG3, STAM, STARD3, STARD5, STARD7, STAT2, STAT3, STAT4, STAT5A, STAU2, STEAP1, STIM2, STIP1, STK16, STK26, STK32C, STK39, STKLD1, STN1, STRADA, STRADB, STRIP2, STX10, STX11, STX7, STXBP1, SUCLA2, SUCLG2, SUCNR1, SUFU, SULF2, SULT1A2, SUMF1, SYAP1, SYK, SYNJ1, SYNJ2BP, SYT11, SYT17, SYTL3, SYTL4, TAC3, TACC1, TACC3, TAF1, TAF1L, TANC2, TAP1, TAPT1, TARBP1, TARBP2, TAS2R20, TAS2R60, TASL, TASOR, TATDN2, TATDN3, TBC1D13, TBC1D14, TBC1D5, TBCD, TBCK, TCAF1, TCAIM, TCEAL6, TCEAL8, TCF7L1, TCP11L1, TCTN3, TDP1, TDRD7, TDRKH, TEX2, TEX261, TEX264, TFB2M, TFCP2, TGFB1, TGFBI, TGFBR2, TGFBRAP1, THAP12, THAP6, THBS1, THEM4, THOC1, THOC3, THYN1, TIMELESS, TIMM13, TIMM21, TIMP1, TIPE2, TK2, TLN2, TLR3, TM6SF1, TM7SF3, TM9SF3, TMCC2, TMCC3, TMEM106B, TMEM117, TMEM130, TMEM135, TMEM141, TMEM143, TMEM147, TMEM171, TMEM175, TMEM183A, TMEM184B, TMEM200A, TMEM203, TMEM216, TMEM217, TMEM236, TMEM245, TMEM254, TMEM26, TMEM45B, TMEM54, TMEM63B, TMEM70, TMEM87B, TMEM9, TMEM94, TMEM97, TMLHE, TMOD2, TMPO, TMT1A, TMX3, TNC, TNF, TNFAIP2, TNFAIP3, TNFAIP6, TNFRSF11A, TNFRSF1B, TNFRSF4, TNFRSF8, TNFRSF9, TNFSF10, TNFSF13, TNFSF15, TNFSF4, TNFSF8, TNFSF9, TNIP1, TNIP2, TNIP3, TNRC6B, TNS1, TOB1, TOE1, TOGARAM1, TOP1MT, TOP2B, TOPBP1, TOR2A, TOR3A, TP53, TP53I13, TP53INP1, TPCN1, TPST2, TRAF1, TRAF3IP2, TRAM2, TRAP1, TRAPPC2L, TRAPPC5, TRDN, TREM2, TRERF1, TRIB3, TRIM10, TRIM15, TRIM22, TRIM31, TRIM37, TRIM40, TRIM8, TRIP10, TRMT2B, TRPA1, TRUB1, TSLP, TSPAN15, TSPAN32, TSPAN6, TST, TTC13, TTC3, TTC5, TTC7A, TTC9C, TTLL1, TTLL12, TTLL4, TTYH2, TUBB2A, TUBG1, TUBGCP4, TUBGCP5, TULP4, TWF2, TXN2, TXNIP, TXNRD3, TYMS, TYW1, TYW3, UAP1L1, UBAC1, UBE2D4, UBE2Q2, UBE2W, UBE4B, UBL7, UCHL5, UCKL1, ULK3, ULK4, UMPS, UNC119, UNC5C, UNG, UQCC5, UQCR10, UQCRB, UQCRC1, URAD, URI1, UROS, USP12, USP18, USP4, USP48, USP5, USP8, USP9Y, UTRN, UVRAG, VAMP8, VASH1, VAV1, VAV3, VCAN, VCL, VDAC3, VEGFA, VEGFC, VIPAS39, VPS13B, VPS26B, VPS36, VPS45, VSIR, VWA5A, VWA8, WARS1, WASHC1, WASHC2A, WASHC3, WASHC5, WBP11, WDFY2, WDFY4, WDHD1, WDPCP, WDR37, WDR91, WDTC1, WEE1, WFS1, WHR1, WIPI1, WIPI2, WNT10B, WRN, WTAP, WWP1, XAF1, XAGE1B, XBP1, XIRP1, XPO7, XPOT, XPR1, XRCC1, XRN1, YAF2, YEATS4, YIPF1, YPEL2, YPEL4, YTHDC2, YWHAH, ZBED11, ZBTB1, ZBTB17, ZBTB32, ZBTB37, ZBTB4, ZBTB44, ZBTB7B, ZC3H12A, ZC3H14, ZC3H6, ZC3H8, ZC3HAV1, ZC3HAV1L, ZCCHC7, ZCCHC9, ZDHHC20, ZDHHC21, ZDHHC3, ZDHHC7, ZFAND1, ZFAND2B, ZFP36L2, ZFP64, ZFP69, ZFPM2, ZFYVE19, ZFYVE21, ZHX2, ZMAT3, ZMYM3, ZMYM6, ZMYND19, ZNF106, ZNF117, ZNF175, ZNF248, ZNF318, ZNF32, ZNF345, ZNF367, ZNF439, ZNF518A, ZNF528, ZNF544, ZNF559, ZNF564, ZNF57, ZNF584, ZNF589, ZNF611, ZNF630, ZNF641, ZNF652, ZNF664, ZNF682, ZNF704, ZNF736, ZNF740, ZNF768, ZNF805, ZNF808, ZNFX1, ZNHIT1, ZNHIT3, ZNRF1, ZSWIM7, ZWINT, ZXDC, ZYG11B, ZYX
